Paper: PMC12344259
Source: Rummagene, which extracts columns of genes from supplementary tables. Genes are given as human symbols even where the study used another organism, and not in the table's order.

Column: mmc1.docx-4-Gene
Genes (7): SLC22A12, SLC22A11, SLC22A8, XDH, CYP2C9, SLC22A6, CYP2C19
